Gene lists read by software from the paper's tables and supplementary files (Rummagene). Names were converted to human gene symbols, whatever the organism studied; row order is not kept.

Genes (461): AARS2, ABCD1, ACOT4, ACTL10, ADAMTS13, ADAMTS15, ADAMTS19, ADARB1, ADCY1, ADGRA2, ADGRB2, ADORA2B, AK7, AK8, AKAP10, AKR1B1, ALDH1A3, ALKBH5, ALYREF, AMPH, AMZ2, ANAPC2, ANKH, ANKLE2, APBA1, AR, ARF5, ARFRP1, ARG2, ARHGAP44, ARHGEF10L, ARHGEF25, ARID3C, ARL16, ASCL2, ASTN2, ATP2A3, ATP5F1D, ATP8B2, ATP8B3, B3GNT5, BACE1, BAD, BAMBI, BARX2, BCAP31, BMERB1, BRD9, BRMS1, BTC, BTG2, C1QTNF1, C9orf72, CA8, CABLES2, CACNA1D, CACNA1H, CACNA2D2, CADM1, CAMK2B, CAMK2N2, CAMSAP1, CASKIN1, CATSPER2, CAV2, CBARP, CCDC136, CCDC146, CCDC170, CCNG1, CCNO, CD68, CELSR1, CFD, CGGBP1, CGREF1, CHDH, CHST1, CHST11, CHTF18, CILP2, CIZ1, CLMP, CNNM2, CNTNAP2, COASY, CORO2B, CPLX1, CPNE8, CPTP, CRAMP1, CREBBP, CRIP2, CUX2, CXCL12, CXCL14, CXCL16, CXXC5, CYP1A1, DALRD3, DBNL, DCDC2, DCHS1, DDX17, DDX51, DHRS1, DISP2, DLX2, DNAJA4, DNM1, DNMT3A, DNPH1, DOC2A, DOCK1, DOCK6, DSCAML1, DUSP8, EFCAB6, EFHD1, EFNA4, EGFLAM, EGFR, EGR3, EHD3, EIF4E3, ELOVL2, ENDOG, ENTPD2, ENTR1, EPHB2, ERN1, F2R, FAM131A, FAM32A, FAM43A, FAM53B, FASN, FBXL7, FBXO3, FGF11, FGFR4, FIG4, FKBP4, FMNL2, FOSL1, FSCN2, FXYD6, FZD5, GABARAP, GABRD, GAD1, GAL, GALNT12, GATA3, GATAD2A, GATD3, GCC1, GDF15, GFRA1, GHR, GINS2, GJD3, GNAZ, GNB2, GNG13, GON4L, GPC1, GPR137, GPR158, GPR160, GPR27, GPR37, GPR68, GPX1, GRAMD2A, GRHL1, GRIK3, HAPSTR1, HEBP2, HERC1, HES6, HGS, HID1, HIGD2A, HLTF, HS3ST1, HS6ST3, HTR1E, HYAL2, HYAL3, ID2, IFT140, IFT38, IGF2BP2, IGF2BP3, IGFBP2, IGSF9B, IL17RA, IL17RB, INPP4B, INTS11, IRF5, IRS1, JAM2, KCNB1, KCNH1, KCNH2, KCNK6, KCNMA1, KCNMB4, KCTD11, KHDRBS3, KIF12, KIFC2, KIFC3, KLF11, KLHDC9, KMT5B, LARP6, LDLRAD4, LHX2, LIN7B, LMTK3, LMX1B, LRRC26, LRRC73, LRRC75A, LYN, LYSMD2, MACF1, MAF, MALL, MAPK8IP1, MAPK8IP2, MAST4, MCRIP2, MED12L, MED31, MEX3B, MEX3D, MINAR1, MLX, MMP17, MNX1, MPDU1, MPPE1, MPPED2, MPV17L, MROH6, MRPL20, MRPL52, MRPS2, MSI1, MSN, MUC6, MYRIP, NAAA, NALF2, NAV1, NDRG2, NEXN, NFIC, NHS, NKD2, NOC4L, NOP9, NOVA1, NPAS2, NPEPL1, NPNT, NPTXR, NQO2, NRBP2, NRCAM, NRL, NSUN5, NTRK2, NUCLEOLIN, OBSCN, ORAI2, OTUB1, OXTR, P2RX2, PACS2, PALM, PANX2, PATZ1, PAX9, PCDHGA7, PCMTD2, PCP4L1, PCSK6, PCSK7, PDGFRL, PDPR, PDXK, PDZRN3, PEDS1, PGR, PHF11, PHF23, PIERCE1, PIGS, PIN1, PLAC8, PLCB1, PLPP2, PLXNA4, PMPCA, POLD2, POM121, PPARG, PPFIA3, PPOX, PRKCH, PRKCZ, PRKG1, PRR5, PRUNE2, PSMB3, PSTPIP2, PTGER3, PTGFRN, PTPN18, PUSL1, PWWP2B, RAB3A, RACK1, RAPGEFL1, RASL11B, RASSF1, RASSF2, RBM15, RBPMS, RCCD1, REXO4, RHBDL3, RHBG, RHOT2, RIMS1, RIN3, RND2, RNF214, RNF40, RPS6KA2, RPUSD1, RTN4RL2, S1PR2, S1PR3, SAMD11, SAPCD2, SDC2, SDC3, SDHAF3, SEC23B, SEC31B, SEMA4C, SEMA6A, SEMA7A, SEPTIN5, SERPINE2, SERTAD1, SGK1, SH3RF1, SHANK3, SHROOM1, SIDT2, SKAP1, SLC16A6, SLC16A9, SLC19A3, SLC1A2, SLC25A22, SLC29A4, SLC30A3, SLC38A9, SLC39A14, SLC60A1, SLC6A6, SLC75A1, SLITRK4, SNX9, SOWAHB, SOX9, SPACA9, SPATA2L, SPATA7, SPNS1, SPTSSB, SRMS, SRRM2, SSNA1, ST6GALNAC2, STAM2, STK32B, STMN1, STMN3, STOM, SYBU, SYCP2, SYF2, SYNE1, SYNGR3, TEC, TFAP2A, TMED2, TMEM102, TMEM121, TMEM47, TMEM51, TMEM97, TMOD2, TNFRSF11A, TNFRSF12A, TNK1, TPPP, TPRG1L, TRADD, TRH, TRIM45, TRIP13, TRPV4, TTLL3, TUBB3, TUBGCP2, TUT1, TXNRD1, UCK1, UPP1, USF2, UTP25, VAT1, VLDLR, VPS37D, WASHC1, WNT10B, WNT7B, YIF1B, YTHDC2, ZBED8L, ZBTB45, ZC3H18, ZFP41, ZFTRAF1, ZGPAT, ZMYND10, ZMYND15, ZNF134, ZNF200, ZNF236, ZNF396, ZNF446, ZNF469, ZNF502, ZNF511, ZNF512B, ZNF691, ZNF696, ZNF703, ZNF764, ZNF784
Column: pone.0017490.s003.xlsx-CpG_sig-geneSymbol; pone.0017490.s004.xlsx-CpG_sig-geneSymbol
Caption: All significantly methylated CpG islands and their associated mRNA expression data are provided in **Table S3**  Differentially methylated CpG islands and their associated genes (within 5 kb of transcript start). Both methylation and gene expression data are included. Note that there are 444 unique CpG islands differentially methylated, with 469 unique associated genes in the table. Some CpG islands (36) have more than one gene within 5 kb window. Some genes (10) have more than one CpG islands within 5 kb of its transcript start.(XLSX)  Click here for additional data file

Genes (30): APPBP2, ATP5MC1, B4GALNT2, BPTF, CLTC, DHX40, GNA13, HLF, MKS1, MTMR4, MTSS1, NDUFB9, NSMCE2, NXPH3, PHOSPHO1, PITPNC1, RAD51C, RNF139, RPS6KB1, SLC35B1, SMG8, SPOP, SUPT4H1, TATDN1, TOM1L1, TRIM37, TUBD1, TYW2, UBE2Z, WASHC5
Column: pone.0017490.s006.xlsx-filterin-Unnamed_3
Caption: These genes are listed in Table 2, with detailed expression and amplification data in **Table S6**  Gene expression and CNA data for 30 genes that were differentially expressed between ER+ and ER− cell lines and their copy numbers were consistently changed in ER+ or ER− cell lines (amplified in four ER+ cell lines or deleted in three ER− cell lines).(XLSX)  Click here for additional data file

Paper: PMC3045451
